Paper: PMC10187314
Gene lists read by software from the paper's tables and supplementary files (Rummagene). Names were converted to human gene symbols, whatever the organism studied; row order is not kept.

Column: media-2.xlsx-CHO_tasks-Reaction_catalyzed_by; media-2.xlsx-Mouse_tasks-Reaction_catalyzed_by; media-2.xlsx-Human_tasks-Reaction_catalyzed_by
Caption: tasks and their corresponding reactions for human, mouse, and CHO can be found in **Supplementary Data 1**
Genes (22): MAN1B1 ST3GAL3 MGAT1 MGAT2 MAN1A1 MOGS NGLY1 MGAT3 UGGT1 PGAP1 GCNT1 MAN1C1 MGAT4C C1GALT1 GANAB PREB MGAT4B MAN2A2 YOD1 GBF1 MGAT5 FUT8

Column: media-3.xlsx-Perseus-Gene_names
Caption: using mass spectrometry we identified 1505 unique biotinylated proteins corresponding to the fetuin-B interactome (**Supplementary Data 2**)
Genes (1435): LAMB1 DDX27 TAX1BP1 SERPINH1 HNRNPAB NDUFS3 AK2 AP2B1 TUBB4B SF3A3 IGF2R ERGIC1 DLD EIF5 GPR107 CTNNB1 ALDH2 ACAT2 ELOVL1 LMAN1 TUBB6 DARS2 PCNA AIFM1 GSK3B AGFG2 FLOT1 RUVBL2 PON2 ITIH2 COG4 CYC1 STIP1 LMNA PCMT1 ARFGAP3 PICALM PRKCSH PSMC6 ECI1 STT3A GOLGA4 PDXDC1 NUP214 RHOA STAU1 FLOT2 CKB GOLGB1 SLC1A5 MCCC2 NBEAL1 ALDOC DERA EPRS1 FLNB HSD17B12 COBLL1 UBE2L3 SRP68 GNPDA1 PGM3 MCM7 RPS9 ZC3HAV1L ABCE1 NSDHL SEC16A COPE ETFA ALDH1A1 RPL29 PRPF6 UBXN4 EFCAB14 SKP1 DECR1 NSUN2 ACAA1 CCT4 DCTN4 FURIN PLCG1 AKAP13 XRCC5 TPD52 DSG2 PPA2 PSPC1 ACTR1A CDK1 ACSL4 B4GALT4 SNTB1 SRPRB USP24 SPCS2 RPS11 LSS TUBA1B DDX21 SCYL1 UBQLN1 YIPF4 UGDH GAK TRIM28 RPL35A RPSA RRM2 SND1 NDUFV1 STX12 ERP44 MRPS34 ACTN1 EIF4B LIN28B HSPA9 PSMA1 HNRNPDL IMPDH2 SF3B3 GDI2 NIPSNAP1 NUFIP2 DNM1L COPB2 HNRNPM TIMM44 PGD ACTR3 H1-5 VAV2 TGFBI PHGDH PSMB1 MTHFD1L GTF2I GPI ACO2 NUP205 ACIN1 SEC61B RAD23B PRDX6 TRAP1 MDH1 USP32 EPS8L2 PLAA AP3M1 FKBP8 PREB COPB1 RTN4 KPNB1 HGD LGALS3 HMGCS1 ARHGDIA PRKAR2A CAP1 SNU13 PITPNB VASP POR ALMS1 GART LASP1 DDX46 EIF4E RPL10A PLTP GCC2 ISOC1 DHRS7 MTDH PSMD4 VIL1 KLC1 DCTN2 SCYL2 MIF AP2M1 RPL36 TXNDC5 CTPS1 PEBP1 LMBRD2 PRPF8 CYCS RAB32 PRDX2 EIF4G2 RAB10 FBLIM1 BSG NHERF1 ANXA4 TUBA1C DYNC1H1 SUGT1 HSPD1 ASNS COPG1 SEC24D TOMM70 OSBP GMFB JUP TBCB SLC25A13 PCM1 TNPO1 CSDE1 SPCS1 VTN ALDH18A1 GLUL NUP160 DYNC1I2 DBNL PAPSS2 ADD1 CSE1L SEC22B SRSF6 HSPH1 PSMA4 VDAC3 CTNNA1 PRMT5 H1-1 HNRNPC FKBP15 NUP153 RAP1A XRN2 TMEM165 CXADR TPM4 SLC3A2 EIF2A TSLIG3B TMEM59 MDH2 TIMCC TBC1D4 EML4 EPPK1 CPNE3 TAGLN2 RPS13 ALDOB TRIP11 PDLIM1 RNF114 U2SURP PABPC1 NUP88 VSNL1 FKBP4 IQGAP2 FBN2 RAB14 ADH5 SCAMP3 CHORDC1 PHPT1 STXBP1 HDAC1 DUSP3 SNX5 MATR3 MCM5 CLTB NES ARPC3 IGF2BP1 HNRNPU ATL3 ATP5F1B LDHB TUBB8 CLTA PAICS IPO4 ACP1 RPS21 RER1 TPR SRRM1 CISD2 ESYT1 HNRNPD PMPCB HINT1 MYO1C PRDX3 LGALS3BP NUMA1 NPTN GLRX5 EBNA1BP2 SLC39A14 ITM2B ALDH4A1 SNCG RAB1A HMGB2 BAG3 NOP56 GFM1 H1-2 FH HSD17B10 XRCC6 CNOT12 IDE SEC63 TRIP6 PHB2 SLC25A3 HADHA DAD1 GHITM PAFAH1B3 TRMT10C FBL GRHPR TXN TSFM ATP6AP1 COPZ1 SF3B2 BET1L HNRNPL CMPK1 CLASP2 SSRP1 RACK1 RAN SDHA FEN1 SF3A1 CCS AARS2 SSR4 PPIB PRKDC CZIB HSPE1 ATP5ME ST6GAL1 SRSF7 ATP6V1A SNAP23 LAMC1 NID1 RPS3A SLC25A4 PLS3 PPIA MAP1A HNRNPH1 RRBP1 PYGL TOLLIP RAB5C ARFGEF1 CANX UAP1L1 EDC4 PCBP2 SUCLG1 TMEM43 HNRNPA0 RCC1 FAM162A TM9SF2 CCT7 AGPS SCFD1 SH3GLB2 NUP35 SPTBN1 AKR1C2 UGP2 BZW2 SEC13 NUDT21 EHD4 TMED4 ARL3 HIBCH PPP6C RBBP4 OSBPL11 EPB41L2 KARS1 COG3 SH3GL1 CHD4 CNOT2 PDHB IDH1 PSMD13 DDX17 FSCN1 MAN1B1 TECR CCDC47 GOLIM4 IGF2BP3 ARFRP1 LMAN2 PHB1 LAMTOR1 IRF2BP2 ACOT7 PPIH H1-0 PFDN6 DDX1 MAN2A1 NAP1L1 TIAL1 ENAH HSP90B1 GOLM2 TMPO TMED7 MARCKS PABPC4 SMARCA1 RUVBL1 HSD17B11 ITGB1 SRSF1 KIF20B DAZAP1 DDRGK1 PDHA1 U2AF2 RPL9 HSPA5 PRPF19 COX4I1 GLDC CCT2 MGAT5 MCM6 OSBPL9 NCAPD2 CORO1C ATP13A1 MACROH2A1 COL18A1 LRRC59 B4GALT1 PAPSS1 ATP5PO MYL6 PLEC SERPINA1 KIF2A PSMD14 RDH11 NUDC UBR4 GSTK1 CYP51A1 GSTO1 CBR1 PRP4K CYB5R1 GSTP1 ST3GAL6 RPS19 GJA1 EPS8 CPT2 APOA1 EIF5B STAT1 DHX9 ATP2A2 ACACA GOPC SLC25A5 INF2 RPS17 NFS1 LRPAP1 HNRNPUL2 UQCRC2 DBN1 PITRM1 HIP1R RPS3 ANLN VARS1 DSP ATP6V0D1 LMO7 LRRC47 P4HB MAN1A1 ARPC2 ARIH1 PDIA5 NAPA APBB1IP POLDIP2 USO1 PDLIM7 EIF3F SARDH TMEM181 GPD2 IDH2 RPS6KA3 BCAP31 ATP5MF ERLIN1 ESD VPS45 STOML2 RBM39 YIF1A RPL15 ABHD12 PSMC1 PSMD2 PSMD11 HPGD ANP32A SQLE HNF4A LUC7L3 EIF3I ATP5F1A ANXA7 CAMK2D ATP7B EPHA2 BPNT1 YWHAZ NPLOC4 PSMA2 SEC23IP ARL8B VPS35 UBE2M CPS1 ATP5F1C PMPCA MRPL12 SYNGR2 EIF3D SNRPD2 NDUFS1 CYB5B USP14 PI4K2B AK4 CAPN1 A1CF STX16 FABP5 SEC23B TCP1 RNH1 TSG101 NAT8 KPNA1 PSMA7 ARL1 DDAH2 CORO1B EEF1E1 ARHGAP5 FLNA NIT2 HEATR5A ATP1A1 TMT1A APOE DSTN HAT1 CNBP HDHD5 SMC3 TJP1 KIAA2013 AIMP2 FNDC3A AIP HP1BP3 SNX2 AK1 EIF3L AFDN AP3B1 RBM14 VDAC2 NCAPH TJP2 TACC1 SUN1 COX5B DIAPH1 FDPS THBS1 CNDP2 CEMIP2 VAPA RNPS1 TXNDC17 AARS1 GLO1 GLTPD2 CAPZB APEX1 CYFIP1 LARS1 STOM GAPDH EBP HNRNPK EEF1B2 DLAT BUB3 MVK GEMIN5 PSMD1 PFDN1 EEA1 AP3D1 LRPPRC FAF2 CLIC1 ADSS2 HMGB1 GCN1 DNM2 RANGAP1 RAB7A CALD1 PDIA4 RPL14 CFL2 STAM ALDH1B1 PGP RPS8 QSOX2 CNOT1 C5 TBC1D15 CHERP COASY GOLGA5 RPS20 SNRPD1 AP1B1 BZW1 AP1M1 PKP2 USP5 TUBA4A TMX1 SSBP1 NUCLEOLIN DTYMK LARP4 DDB1 RECQL COPA TFRC RPS23 PDS5A YWHAE GIGYF2 BCLAF1 CHST13 GRSF1 COX5A S100A11 IPO5 AAAS ELP1 KRT18 NUCB1 FUBP1 ACADM COG7 RPS12 SLC12A4 NUCB2 UGGT1 ALDH7A1 SRP72 SYAP1 EIF4A3 ZDHHC17 RAB18 FASN TOMM22 COG6 DLG1 FARSA YWHAQ FARSB MYH9 PGAM5 RPS7 CERS2 HDAC6 FASTKD5 EIF2S2 KIF4A CSRP1 SNRNP70 TPP2 APLP2 TPD52L2 PDIA6 KHDRBS1 KYAT3 UQCRC1 AKAP9 TARDBP RANBP1 PTPN1 USP10 DIS3 WDR1 GGA2 HSP90AB1 SNX1 GOSR1 PRMT1 SNRPE HMGCL UTRN ACSF2 RPL19 CLIP1 ATP5PD SF1 ATAD3A EFTUD2 SRSF11 AAMDC AKR1D1 DNAJC7 CTBP1 PACSIN2 CDC37 TMED10 WNK1 SRRT MAVS RPL13 CBX3 RBM25 CCT6A CLUH SEC24B PGLS PUS1 ARAP1 RPS24 PDCD1LG2 IQGAP1 CHCHD3 ARPC1A HYOU1 RAB2A FUS MSMO1 HSPA8 MIA3 RTN1 ATP5MK ECPAS HNRNPA3 CLPX AKR1B1 SUPT16H EIF3M NSF POLR2A DCTN1 MMAB RPL23 AHCY IST1 DDOST CDV3 GSR C3 PTCD3 NDUFB10 ATP1B1 ATP1B3 SPATS2L SCD PYGB RPL6 SPTBN2 PDCD6IP EIF3J VIM RAB21 GOT2 FGG NUP93 H1-4 BICD2 MAP1B SF3B1 SEC23A WDR11 PSMD3 PCSK1N ARFGAP1 RPL24 SERBP1 ACADVL LDLR HMBS ACAD9 DDX5 APRT SRI TCOF1 CFL1 TTC1 TM9SF1 HACD3 ZFPL1 CLIC4 TM9SF4 ARPC1B DHX15 ACACB TGM2 PREP CPD MID1IP1 RPS14 PSMA6 CSTF2 AKAP1 PSMD8 PYCR1 RAB27A LSM6 HSD17B4 SSB LIMS1 SNX27 ARHGAP35 ACTB ABHD10 CCT3 CAPRIN1 EIF3E CS PRDX4 SAFB2 AGFG1 RPL8 PTPN23 VBP1 FASTKD4 ACSS3 PPP2R1A TMEM87A AFP RPL22 NARS1 ILF2 GMPS HTATIP2 CLU HM13 TUBB NUP155 KPNA2 IPO7 ZC3HAV1 ACADSB CKAP5 ERH TXLNA LAMA5 PALM2AKAP2 EIF3A ECHS1 ZMPSTE24 MAT2B USP39 ETFB CIP2A ARFGEF2 PDIA3 DOCK7 SDHB THOC2 SARNP G3BP1 MLEC PUF60 SRM PCBP1 GOLGA1 ACLY ACSL3 PPA1 RBMX DDX6 DPYSL2 NDRG1 MMUT GLRX3 GRPEL1 RPN1 VAPB AKR7A2 MCM3 NQO1 ROCK2 ADSL PXN ARFGAP2 EEF1D SBDS VCP GNAI3 OGDH PI4K2A PSMC5 ACOT9 PDLIM5 NAGK A2M PRPF40A NPM1 RPS4X VPS51 HEBP1 DR1 PKM RPS5 LETM1 ACSS2 TXNRD1 ABCB6 SPTLC1 DUSP9 FN1 KTN1 VDAC1 VPS54 ANXA1 HADHB CHPT1 NOP58 DDAH1 SACM1L CPSF6 SOD2 LUC7L2 NUP210 PTBP1 HSPA4 ZC3H15 C1QBP HSPA4L SFPQ UBA1 AP1G1 ELAVL1 MYO1B FDFT1 CAPZA1 IARS2 RPL12 FUBP3 DHX30 DDX39B PGK1 TMEM97 KIF5B GALK1 PGRMC1 ACTN4 STT3B TUBB2B ARF4 TUFM SCAMP4 RANBP2 HNRNPF TFG PLIN2 KHSRP RCC2 FGA SLIRP AAK1 WARS1 GLG1 MT-CO2 ILF3 EPS15L1 UXS1 PA2G4 CDC50A CLINT1 OTUB1 IARS1 EMC1 TMEM160 YARS1 ATIC SAR1A CHMP2B CCAR2 TST PARK7 KIAA0319L TKT RPS16 ZDHHC5 RPL18 GOLM1 SON PSMB2 PSME3 AKR1A1 ARIH2 DYNC1LI1 RPL18A EIF3H MTCH2 PPP1CA GCC1 SLC25A11 SMAP2 HSD17B2 RCN2 EIF2S1 CDC42 POLR2B RAB3GAP2 TPM3 MGST1 AHNAK TLN1 IDI1 EWSR1 SUCLA2 LRRFIP1 TOP2A EIF4A1 GLS DNAJC13 PDCD5 IK ABCD3 PC SNRPA C1GALT1 LARP1 SHTN1 MCM4 VTA1 FAM91A1 RPL4 ANP32B TES HOOK3 MON2 HS2ST1 PSME1 HBS1L SLC35B2 SYNRG MTA2 RPL7 H1-10 UPF1 RDX LDHA SPRYD7 YKT6 CTTN RPL28 RPS27 FBLN1 SFXN1 EZR TMED2 OAT LAP3 PSMD12 MAP4 SH3GLB1 LONP1 NME1 ERGIC3 CLCC1 GBF1 SNX3 MACF1 DNAJA1 HINT2 EIF4G1 PTGR1 HNRNPH3 RPS25 SRRM2 RPN2 KDM2A PDPR PFN1 ASPH TNS3 CILP2 PPM1G ITSN1 CALU EIF3B ETF1 LBR ALDH16A1 HBA1 PFKL BLVRA RPL5 MCM2 CSTF3 TRA2B TBC1D23 TRIM71 SPTAN1 ERP29 MIA2 RARS1 PSMB5 PRDX1 S100P CPOX RPL3 LIMD1 PCCA ECH1 MRPL11 RPL38 ATP6V1B2 SURF4 TMF1 DEK RPS18 VAT1 YBX1 SLC25A6 TALDO1 TMED9 GNAS CDC5L PRXL2A CLPTM1 SRSF9 ATP5MG RAB8A GCLM TCERG1 ANXA11 DHCR24 RPL27A PAIP1 H4C1 DNAJC9 HSPB1 TF DPM1 RPS15A BCAM TPST1 RBBP7 ENO1 GFM2 THRAP3 SLC25A20 EGFR SUPT5H XPO1 GANAB GPR108 SNRPA1 VPS26A TM9SF3 RPA1 APOB PSMB4 ACBD3 MAPK1 LIN7A SLC35A2 NFATC2 PFKM EIF3G HSDL2 TPT1 ZNRD2 CYB5R3 GOLGA2 TOP2B SNRNP200 PLEKHA5 MTHFD1 TXLNG UBAP2L ARID3A CTNND1 TARS1 SNRPD3 ANXA5 MCCC1 SMARCA4 ACADS EPS15 CNN2 PATL1 GOLGA3 RPL30 ARHGEF2 ERAL1 FUT8 DDX23 CAND1 PARP1 SMC4 GNB1 SLC25A1 GPS1 CACYBP MGLL CLTC CUX1 RPL7A ZYX SCP2 OLA1 CNN3 NNT PFDN2 HNRNPR TACC3 ATXN2L NONO RPS2 TPD52L1 COG5 SRP9 PCCB STX7 TSPAN13 SMC1A ATP6AP2 DARS1 ACAA2 HNRNPUL1 MYH10 CAST API5 KPRP SRSF3 AGMAT PSAT1 ALDH3A2 HPRT1 RPL27 SUPT6H NT5C2 GSPT1 ACAT1 B4GAT1 PLIN3 TGOLN2 SEC24A MAP2K1 ANXA6 MYCBP RPL10 PRRC2C DDX42 RTCB SUB1 FLII NACA MTAP LPP TRIM33 APP HDGF TMX2 HDLBP ELAC2 SLC19A3 RRM1 ACTR2 HSP90AA1 HK2 MPST MYO18A MYH14 UCHL1 SMARCC1 RPLP2 DHCR7 EEF1G VCL AIMP1 SLC35E1 CROCC PXDN CAD TSLIG3A FGB NTS HCCS PSMF1 ATP5PB TWF1 NADK2 TMCO1 TPI1 CENPV NBAS RPL11 SPCS3 GALNT1 STRN3 MGAT1 SYNCRIP STAM2 CKAP4 P3H1 SHMT2 GFPT1 PAWR YWHAB YWHAH SEC24C CRYZ TOP1 LMNB1 IDH3B CLASP1 FKBP11 LTBP1 GATAD2A ATP2C1 DRG1 SAE1 HGS KIF21A CCT8 FNDC3B PSMC3 STBD1 PAFAH1B2 SDF4 AKR1C1 SMS RPS6 PDXP TMBIM1 PRDX5 NEK9 MTPN TTLL12 ATG9A UNC45A GALNT2 TRIM25 PSMD5 ARCN1 CCT5 MAPRE1 PYCR2 TIMM50 ALDOA ADD3 STRAP FADS2 EIF4H ARPC4 STX10 SSR1 OCLN IKBIP MAT2A SMC2 HNRNPA1 SEC31A LRBA WFS1 EEF2 IDH3A CPNE1 FAM3C ATG4B FKBP3 CNOT3 AFG3L2 IMMT PSMC2 SQSTM1 HCFC1 POLR2D LRP1 PTGES3 HNRNPA2B1 PCK2 SUMO1 GPC3 DLST
